Paper: PMC11897277
Gene lists read by software from the paper's tables and supplementary files (Rummagene). Names were converted to human gene symbols, whatever the organism studied; row order is not kept.

Column: fmicb-16-1559840.nxml-Table_5-Gene
Genes (38): TAOK2 GRB2 HSPA1B IKBKG MAP3K2 RPS6KA3 PPM1B RELA MAPK1 PRKCA CACNA2D1 ECSIT MAPK3 TRAF2 IGF1R RAP1A MAPK8 KRAS STK3 PPM1A MAP2K2 AREG EPHA2 MAP2K4 EGFR MAP3K7 PPP3CA MAP4K4 PRKACA GNG12 LAMTOR3 TAOK1 PFN2 HSPA1L PPP5C TP53 NF1 AKT1

Column: fmicb-16-1559840.nxml-Table_6-Gene
Genes (20): ITGAV PKN2 FN1 MCL1 SPP1 LAMC2 ITGA3 LAMA3 COL4A1 ITGB4 LAMC1 CDC37 SGK3 ITGB5 LAMB1 LAMA5 LAMB3 COL6A2 PIK3AP1 COL6A1
